Paper: PMC8693022
Gene lists read by software from the paper's tables and supplementary files (Rummagene). Names were converted to human gene symbols, whatever the organism studied; row order is not kept.

Column: Table13.xlsx-A_Monglian_-logp_4-Unnamed_4; Table15.xlsx-A_related_trait-Unnamed_4
Caption: Click here for additional data file
Genes (45): ABCA4 ACTN1 ANK1 BACH2 BTN3A1 BTN3A2 BTNL2 C6orf15 CACNA1G CCHCR1 CDCP1 CNTNAP2 DNAJC5B EDAR EGFR EPN3 FGFR3 GABBR1 HLA-B HLA-DOB HLA-DQB1 HLA-DRA ITGA10 KCNN3 MOG MUC22 MUCL3 NOTCH4 PCDH15 PDE4D POU5F1 PPP1R10 PSORS1C1 RNF39 SFTA2 SH3BGRL2 SLCO1C1 SORCS2 SPATA20 SULT1C2 TAP2 TRIM40 TRPM1 UBD XKR6

Column: Table13.xlsx-B_Monglian_inner_-logp_4-Unnamed_4
Caption: Click here for additional data file
Genes (79): ABCA1 ABCA4 ABCG8 ABTB3 ACSBG2 ADAM12 ALAD ALG10 AOC1 APC ARHGAP26 ASIC2 B3GALT1 BBX BTNL2 CACNA1G CAPN3 CASZ1 CCHCR1 CCL11 CD151 CDYL2 CELSR1 COL22A1 CROCC DIAPH1 ELMO1 FADS2 FAM163A FAM178B FGF2 FSTL1 GATD3 GPM6A GPR158 HLA-B HLA-DQA2 HLA-DRA IARS1 ITGA11 KIRREL3 LCE3E LIMCH1 LPL LSMEM1 LUZP2 MARCHF1 MARCHF8 MDC1 MOBP MRAP2 MSMO1 NRDC PDE4D PDE4DIP PDZD2 PEX5L PLA2G4F PREX1 RGMA RNF39 SEMA7A SIK3 SLC22A16 SORCS2 ST6GALNAC3 ST8SIA1 STX18 TAP2 TEC TNIP2 TRIM40 TRPM1 TSBP1 TTC1 TTC19 UBE3D XKR6 ZNF543

Column: Table13.xlsx-C_Monglian_mid_-logp_4-Unnamed_4
Caption: Click here for additional data file
Genes (100): ABCA4 ABCC11 ACSBG1 ACTN1 ADAM30 ARHGAP10 ARHGEF2 BACH2 BEND4 BTN3A1 BTN3A2 BTNL2 C6orf15 CATSPERT CCHCR1 CDCP1 CDH12 COBLL1 COL26A1 CSMD1 CTSO CYP26B1 CYP2A13 CYP2A6 CYP2C19 CYP2C9 DEFB134 DENND1A DHH DNAH6 EDAR EDEM1 ERBB4 GABRR1 GRM5 GSTT2B HEATR6 HLA-B HLA-DOB HLA-DRA HS3ST3A1 IGF2BP3 IKZF2 ITGA10 LIMCH1 LIPA LRRC15 LSMEM1 MSRA MTHFD1L MUC22 NOTCH2 NOTCH4 PDE11A PIGZ PIP5K1B PPP1R18 PPP2R5C PRKG1 PRMT8 PROKR1 PSORS1C1 RAPGEF4 REG4 RERE RNF39 RPS6KA1 RYR3 SLC22A16 SLC25A48 SLC4A1 SLC6A20 SLC6A5 SLCO6A1 SMAD1 SMIM11 SORCS3 SPECC1 SULT1C2 TAP2 TBC1D5 TENT5A TMEM117 TRABD2A TRPM1 TSBP1 UGT1A8 USP20 WDR36 WDR64 XKR6 ZDHHC21 ZKSCAN3 ZKSCAN4 ZNF804A ZSCAN12 ZSCAN23 ZSCAN26 ZSCAN31 ZSCAN9

Column: Table13.xlsx-D_Monglian_outer_-logp_4-Unnamed_4
Caption: Click here for additional data file
Genes (95): ABCA4 ABCC11 ABCG8 ADAM30 AHSA1 ALK ARID1B ATP13A5 ATRNL1 BTNL2 C1orf185 C1orf52 CA1 CACNA1G CARF CCHCR1 CDCP1 CELSR2 CHODL COBLL1 CRELD2 DDAH1 DENND1A DHX33 DIP2C DNAJC5B EDC4 EGFR EPB41L4A EPHA2 ESCO1 EYS EZR FLCN FYCO1 GDF10 GNAL HECW2 HLA-B HLA-DOB HLA-DPB1 HLA-DRA HPF1 IL1R1 INPP4A IP6K3 KIF17 LDLRAD3 LIMCH1 LRIT1 NCKAP5L NELL1 NOTCH2 PCDH15 PDE4D PGM5 PGPEP1L PLEKHH2 POM121L2 PRAG1 PRR16 PRSS53 PXN PYHIN1 RARB RNF166 ROBO2 RPSA2 SAMD12 SEMA5A SHANK2 SLC17A1 SLC17A4 SLC24A2 SLC7A6 SLCO1C1 SLCO3A1 SMIM12 SORCS2 SPOCK3 SYT1 SYT17 SYT6 TAP2 TCF7L1 TECPR2 THNSL2 TLE1 TMOD1 TRABD2A TRPM1 TTLL9 USP20 XKR6 ZBTB38

Column: Table13.xlsx-E_southern_altaic_VS_Mongolian-Unnamed_4
Caption: Click here for additional data file
Genes (69): ADGRD2 AGBL4 ANKRD30B ARMH1 ASB13 ATAT1 ATG9B BCDIN3D BTNL2 CFB CIITA CNIH3 CRMP1 DNAH11 DNAJC6 EPHA5 ERG GPR39 GTF2IRD1 HLA-B HLA-C HLA-DMB HLA-DOA HLA-DPA1 HLA-DRA HLA-E HNF1B ISG20 KCNE1 MACROD2 MELTF METTL21C MMP24 NCKAP5L NELFE NOTCH4 NRXN3 PDE4DIP PIGH PLB1 POLR1H PPP1R10 PRRC2A RBM20 RNF39 SCGN SKIC2 SLC15A1 SLC28A3 SLC38A8 SLC47A1 SLCO4A1 SMYD1 ST6GALNAC3 SYT1 SYT9 TAFA5 TMEM266 TOGARAM2 TRIM10 TRIM15 TRIM26 TRIM31 TRIM40 TSBP1 USH2A WNT7A XDH ZFPM2

Column: Table13.xlsx-F_XPEHH_TB_VS_Mongolian-Unnamed_4
Caption: Click here for additional data file
Genes (75): ADAM30 AGBL4 AK5 ALOX5 BCDIN3D BTNL2 CAB39L CDCP1 CFB CPNE8 CRMP1 CSMD1 CWH43 DDB2 DGKH DOK6 EML6 FHIT FOXN1 FUT9 GALNTL5 GNG4 HECW1 HECW2 HIP1 HLA-A HLA-C HLA-DMB HLA-DQA1 HLA-DQB1 HLA-DRA HLA-DRB1 HLA-G ISOC2 LSM11 MADD MARCHF8 MFSD1 MUC22 MYRIP NELFE NOTCH2 NOTCH4 NR1H3 NREP OR5AR1 OR5M1 OR5M10 OR5M11 OR8K1 OR8U1 OR8U3 OR9G1 PDE4DIP PODXL POLR1H PPP1R10 PPP1R11 PTPRD RNF39 SKIC2 SLC28A3 SLC38A3 SLC38A8 SLC47A1 SLCO4A1 SPOCK2 THSD4 TRIM31 TSBP1 U2AF2 XDH XYLT1 ZFPM2 ZFYVE28

Column: Table15.xlsx-B_expression_information-B_gene_expression_information_of_genes_under_natural_selection
Caption: Click here for additional data file
Genes (60): ABCA4 ACTN1 ANK1 BACH2 BTN2A1 BTN3A1 BTN3A2 BTNL2 C6orf15 CACNA1G CCHCR1 CDCP1 CDH13 CDSN CNTNAP2 DCST1 DCST2 DNAJC5B EDAR EPN3 FGFR3 GABBR1 GTF2H4 HLA-B HLA-C HLA-DOB HLA-DQB1 HLA-DRA HLA-F ITGA10 KCNN3 MICA MOG MUC22 MUCL3 NELFE NOTCH4 PCDH15 PDE4D POLR1H POU5F1 PPP1R10 PPP1R11 PSORS1C1 PSORS1C2 RNF39 SFTA2 SH3BGRL2 SKIC2 SLCO1C1 SORCS2 SPATA20 SULT1C2 TAP2 TRIM40 TRPM1 UBD UMAD1 VARS2 XKR6
